Paper: PMC8662847
Source: Rummagene, which extracts columns of genes from supplementary tables. Genes are given as human symbols even where the study used another organism, and not in the table's order.

Column: 13046_2021_2191_MOESM7_ESM.docx-3-Genes
Caption: Differentially expressed genes (DEGs) were analyzed in the GSE**1**  Additional file 7: Supplementary Table 1. The website addresses of datasets. Supplementary Table 2. The general characteristics of NPC patients with PET/CT imaging data. Supplementary Table 3. The references for all antibodies used. Supplementary Table 4. List of primers used for qRT-PCR analysis. Supplementary Table 5. List of primers used for ChIP analysis. Supplementary Table 6. Tissue microarray analysis of CENP-N expression
Genes (14): AKT1, AKT2, AKT3, BCL2, CDK2, CENPN, ENO1, HK2, LDHA, PCNA, PFKFB2, PFKFB3, PKM, SLC2A1
